Gene lists read by software from the paper's tables and supplementary files (Rummagene). Names were converted to human gene symbols, whatever the organism studied; row order is not kept.

Genes (1586): AAMDC, AASS, ABCA1, ABCA12, ABCA2, ABCB10, ABCB4, ABCG4, ABCG8, ABTB1, ABTB2, ACACB, ACAT2, ACHE, ACP3, ACTL8, ACTN2, ACTR3B, ADA2, ADAM28, ADAMTS17, ADAMTS6, ADAMTS7, ADAMTSL2, ADAMTSL5, ADGRB1, ADGRB2, ADGRD1, ADGRE1, ADGRF3, ADGRG5, ADGRL1, ADI1, ADORA1, AFAP1L2, AFF3, AGMAT, AGMO, AGRN, AHNAK2, AK7, AKAP12, AKAP5, AKAP6, AKAP7, AKR1C3, ALCAM, ALDH1A1, ALG10, ALOX15, ALOXE3, ALS2CL, ALYREF, AMDHD1, AMN, AMOT, AMPD3, ANG, ANGPTL4, ANGPTL6, ANK3, ANKAR, ANKDD1B, ANKFN1, ANKRD18B, ANKRD24, ANKRD29, ANKRD6, ANKRD62, ANKRD65, ANP32B, AOC1, AP3B2, AP4S1, AP5S1, APLN, APLP1, APLP2, APOA2, APOBEC3H, APOC1, APOM, ARAP3, ARC, ARG2, ARHGAP23, ARHGAP24, ARHGAP26, ARHGAP31, ARHGAP9, ARHGEF16, ARHGEF37, ARHGEF39, ARHGEF40, ARL6IP5, ARMC5, ARMC9, ARMH4, ARRB1, ARRDC3, ARSB, ARTN, ARVCF, ASAP3, ASPHD1, ASPRV1, ASZ1, ATF3, ATF5, ATF7IP2, ATOH1, ATP1A3, ATP1B1, ATP1B2, ATP2A3, ATP4A, ATP7A, ATP7B, ATP8A1, ATP8B3, ATRIP, AUNIP, AURKA, AVEN, AXL, AZGP1, B3GALT1, B3GNT4, B4GALNT1, B4GALNT3, B4GALT2, B9D2, BACC1, BAIAP2, BAIAP3, BATF2, BBS12, BBS9, BCAM, BCAN, BCAS4, BCAT1, BCL6, BCL9L, BDNF, BEND3, BEST2, BEST4, BEX2, BEX5, BHLHA15, BHLHE22, BHLHE41, BIN1, BLM, BLVRB, BMAL2, BMF, BNIP3L, BORCS7, BRD1, BRINP3, BRPF3, BTN2A2, BUD13, C16orf86, C16orf90, C1QL4, C1orf54, C21orf58, C2orf42, C2orf78, C2orf81, C3, C3orf18, C3orf80, C5orf34, C6orf136, CA14, CABP1, CACHD1, CACNA1A, CACNA1G, CACNG8, CADM4, CALCOCO1, CALCR, CALD1, CALHM5, CALML4, CAMK1D, CAMK4, CAMKK1, CAMSAP3, CAPN12, CAPN5, CAPN6, CARMIL2, CARMIL3, CASKIN2, CASP6, CASZ1, CATSPER2, CATSPERG, CAVIN1, CBFA2T3, CBLB, CCDC110, CCDC116, CCDC181, CCDC184, CCDC24, CCDC39, CCDC62, CCDC78, CCDC80, CCDC92, CCL25, CCL3, CCL5, CCM2L, CCN4, CCNA2, CCNB3, CCNE2, CCR2, CCR3, CCR7, CD163L1, CD200R1, CD22, CD274, CD300C, CD33, CD5, CD82, CD9, CDC25A, CDC42EP3, CDC45, CDC6, CDCA5, CDH10, CDH15, CDH24, CDK18, CDK3, CDKL2, CDKN2B, CDR2L, CDT1, CEL, CELF5, CEND1, CENPK, CENPM, CENPQ, CENPV, CEP126, CEP128, CEP135, CEP170B, CERCAM, CERS4, CFAP184, CFAP210, CFAP263, CFAP58, CFAP69, CFAP74, CFAP96, CFD, CFHR1, CGAS, CGN, CHAC1, CHAF1B, CHAMP1, CHD5, CHI3L2, CHN1, CHRD, CHRDL1, CHST2, CIB2, CIDEB, CILP, CIP2A, CISH, CITED2, CLBA1, CLCNKA, CLEC2B, CLGN, CLIP2, CLMN, CLN3, CLSTN3, CLTCL1, CLU, CNBD1, CNBD2, CNFN, CNGB3, CNIH3, CNNM4, CNPY4, CNTN1, CNTNAP2, COL11A1, COL12A1, COL16A1, COL18A1, COL1A1, COL22A1, COL25A1, COL27A1, COL4A5, COL4A6, COL5A2, COL5A3, COL6A1, COL6A3, COTL1, COX6B2, COXFA4L3, CPED1, CPQ, CPT1A, CRABP2, CREB3L1, CREB3L2, CREB3L3, CREB5, CREG1, CRHR2, CRIP2, CRISP3, CRISPLD2, CRYBG2, CRYL1, CSF1, CSF1R, CSMD3, CSRNP1, CSRP2, CTIF, CTSH, CTSO, CTSS, CTSV, CTXN1, CUEDC1, CXCL16, CYB5R2, CYFIP2, CYP1A1, CYP26B1, CYP2S1, CYP2U1, CYP3A5, CYP46A1, CYP4F11, CYP4F12, CYP4F2, CYP4F3, CYP51A1, CYTH3, CYTH4, DAAM1, DACT3, DBN1, DCAF8L1, DCK, DCT, DDAH2, DDB2, DDIT4L, DDX53, DENND2B, DENND2C, DEPDC4, DEPTOR, DGAT1, DGAT2, DGCR6, DGKB, DHFR, DHRS11, DHRS2, DHRS3, DIRAS1, DISP1, DISP2, DLG4, DLL3, DLL4, DMC1, DMKN, DMP1, DMTN, DNAAF3, DNAH10, DNAH7, DNAJB5, DNAJC5B, DNAJC6, DNASE1L1, DNM1, DNM3, DOCK6, DOK2, DONSON, DOP1B, DPEP1, DPF3, DPP4, DPYSL3, DRC10, DRC4, DRC8, DSTN, DTL, DTX1, DTX4, DTYMK, DUS3L, DUSP3, DXO, DYNC2H1, DYNLT2, DZANK1, E2F1, EBI3, ECHDC2, EDIL3, EEF1AKMT1, EEFSEC, EFCAB5, EFNA1, EFNA3, EFNA4, EFNB2, EFR3B, EGFL7, EGR1, EIF3CL, EIF4EBP3, ELFN2, ELMOD1, EME1, EML1, EMP3, ENGASE, ENHO, ENO2, ENPP5, ENTPD2, EPB41L1, EPB41L3, EPB41L4B, EPB41L5, EPHA10, EPHB2, EPHB4, EPHB6, EPOR, EPS8L1, ERBB3, ERC1, ERICH3, ERMAP, ERMN, ERO1B, ERV3-1, ESAM, ESPL1, ESPN, ESRRG, ETHE1, ETS1, EVI5L, EXOC6B, F11R, F5, F8, FAAP24, FABP6, FADS2, FADS3, FAIM, FAM110B, FAM124A, FAM131C, FAM13C, FAM167A, FAM169A, FAM171A1, FAM227A, FAM229B, FAM43A, FANCG, FAS, FASN, FAT4, FBXL2, FBXL7, FBXO10, FBXO16, FBXO2, FBXO4, FBXO43, FBXO44, FBXO5, FBXO6, FBXW4, FCER2, FCGRT, FCRLB, FEM1C, FER1L6, FERMT2, FEZ1, FGF2, FGFR4, FHIP1A, FIZ1, FKBP1B, FKBPL, FLI1, FLRT3, FLT4, FMNL1, FMNL2, FMOD, FNBP1L, FOS, FOSB, FOXI2, FOXM1, FOXO6, FRG2C, FRMD5, FSD1, FST, FUT1, FUT7, FXYD5, GAB2, GABARAPL1, GABBR1, GABRB2, GABRG2, GAL3ST4, GALC, GALNT4, GALNT6, GAREM1, GBP4, GCNT1, GDAP1, GDAP1L1, GEM, GGCX, GIMAP5, GIMAP7, GIPR, GJA1, GJA3, GJC3, GLB1L2, GLI1, GLYCTK, GMPR, GNA12, GNAZ, GOLGA6A, GOLGA6L2, GOLGA6L7, GPC2, GPD1L, GPR132, GPR150, GPR153, GPR161, GPR162, GPR20, GPR85, GPRC5A, GPRC5C, GPRC5D, GPRIN1, GPSM1, GRB14, GREM2, GRIN2B, GRK2, GRN, GSDME, GSN, GSTA4, GSTM2, GSTM3, GTF3C6, GTSE1, GUCY1A1, GUCY1B1, GXYLT2, GZMA, H1-10, H2BC11, HAPLN2, HAPLN3, HASPIN, HBE1, HBEGF, HDAC11, HDAC7, HDGF, HEG1, HEPH, HES1, HES2, HES7, HEY1, HEY2, HEYL, HID1, HIRA, HIVEP3, HLA-DMB, HMCN1, HMGN2, HMOX1, HNF4G, HNRNPU, HOMER3, HOXA11, HOXB8, HPCAL4, HPSE, HPSE2, HROB, HSD11B1, HSD3B7, HSPB8, HTR2B, HYLS1, IBSP, ICOSLG, ID3, IDO1, IFFO2, IFI35, IFI6, IFNGR2, IFT22, IFT27, IGFBP4, IGFBP5, IGIP, IGSF10, IGSF11, IGSF3, IGSF9, IGSF9B, IL10RA, IL15RA, IL17RD, IL1R2, IL1RAP, IL4I1, IL6, IL6ST, INKA2, INPP4B, INSRR, IQCC, IQGAP3, IQSEC1, IRAK1, IRF8, IRF9, IRGM, ITGA2, ITGA3, ITGA6, ITGA7, ITGA8, ITGAE, ITGAM, ITGAX, ITGB4, ITM2C, JADE2, JAZF1, JUN, JUP, KANK3, KCNC4, KCNE4, KCNH3, KCNIP2, KCNJ10, KCNJ11, KCNK12, KCNK9, KCNMB4, KCNN2, KCNN3, KCNQ5, KCNS3, KCNT2, KCTD17, KDM5B, KDM8, KEAP1, KIAA0319, KIAA0513, KIAA1671, KIF13A, KIF19, KIF26B, KIF5A, KIF5C, KIFC1, KIFC2, KIRREL1, KLC3, KLF15, KLF2, KLHDC7B, KLK11, KLK4, KREMEN2, KRT86, LACC1, LAMA2, LAMA5, LAMB3, LAMC3, LAMP3, LANCL2, LCP2, LCT, LDLRAD3, LETM2, LFNG, LGALS8, LGALS9, LGI4, LGMN, LGSN, LHFPL1, LHFPL6, LHX4, LIN9, LIPA, LIPH, LIPT2, LIX1, LLGL2, LMNB1, LMTK3, LONRF1, LONRF3, LOXL3, LPXN, LRCH2, LRRC15, LRRC37B, LRRC4B, LRRK1, LTBP4, LTF, LUM, LURAP1L, LY9, LYL1, LYPD3, LYRM9, LYST, LZTS3, MACC1, MAGEA10, MAGEB1, MAGEB2, MAGEB6, MAGEC1, MAGEC2, MAGI2, MAK, MAMDC2, MAML3, MAOA, MAP1A, MAP2, MAP3K12, MAP4K4, MAP6D1, MAPK13, MAPRE2, MAPRE3, MAPT, MARCHF10, MARCHF2, MARCHF3, MARCHF9, MARK4, MAST1, MAST4, MAT1A, MATCAP2, MBNL3, MCEMP1, MCF2L, MCIDAS, MCM4, MCM5, MCM6, MCM7, MCRIP1, MDH1B, ME3, MEI1, MEIS3, MEOX1, METRN, MFGE8, MFSD2B, MGAM, MGARP, MIA2, MICAL1, MICALL2, MID1IP1, MIER2, MIP, MISP, MITF, MLF1, MLXIPL, MMP11, MMP15, MND1, MOB3B, MORC4, MPDU1, MPP2, MPP7, MRC1, MRM1, MRNIP, MS4A1, MS4A15, MSRB3, MT1F, MT1X, MTARC1, MTCP1, MTFR2, MTHFD1L, MTMR11, MTURN, MUC1, MUC12, MUC16, MUC2, MUC3A, MVB12A, MX1, MX2, MXRA7, MYBL2, MYBPC1, MYCL, MYH14, MYL9, MYLK4, MYO10, MYO15A, MYO6, MYOM2, MYORG, MYRF, MYT1, NAIF1, NAP1L3, NATD1, NAV1, NAV3, NBEA, NCALD, NCAPH, NCAPH2, NCKAP5L, NDRG4, NDST4, NDUFV2, NEB, NEBL, NECTIN1, NECTIN2, NEDD9, NEK8, NES, NFKB1, NFKBIA, NHSL3, NIM1K, NINJ2, NIPAL2, NIPAL3, NKD1, NKD2, NKX3-1, NLGN2, NLRP11, NLRP5, NME7, NMI, NMT2, NOTUM, NOVA2, NPC2, NPEPL1, NPHP1, NPIPB11, NPPC, NPR2, NPTXR, NR1H3, NR1H4, NR3C2, NR4A2, NR4A3, NRBP2, NRGN, NRM, NRROS, NRXN1, NRXN2, NSMF, NT5C, NTRK1, NTS, NUDT17, NUDT7, NUTM2D, NXF3, NXPH4, NXT2, NYAP1, OAS1, OAS3, OASL, OAT, OBSCN, OCSTAMP, ODAD3, ODAD4, OGDHL, OGFOD2, OIP5, OLFML2A, OPLAH, OR2T8, OR2W3, OR56A3, ORAI1, ORAI3, ORC1, OSBPL6, OSGIN1, OTOA, OTUB2, OTUD7A, OTULINL, OXCT2, OXTR, P2RX5, P4HA2, PAEP, PAGE1, PAGE4, PAIP2B, PAK3, PALM2AKAP2, PALM3, PANK1, PAPPA2, PAPSS2, PARM1, PARVG, PBLD, PCBD1, PCDH1, PCDH10, PCDH15, PCDH18, PCDH20, PCDH9, PCGF6, PCLAF, PCLO, PCNA, PCNX2, PCOLCE2, PCYT1B, PCYT2, PDE3A, PDE4C, PDE4DIP, PDE5A, PDE9A, PDGFRB, PDGFRL, PDLIM3, PDLIM7, PDZD7, PEAK1, PEAR1, PEG10, PGF, PGLYRP4, PGM2L1, PHACTR1, PHACTR2, PHACTR3, PHETA1, PHF19, PHF2, PHLDA1, PHOSPHO1, PIGR, PIGW, PIK3C3, PIK3CD, PIK3R3, PINK1, PINLYP, PIP5KL1, PIWIL1, PIWIL4, PKD1L2, PKHD1, PKMYT1, PKP2, PLA2G2D, PLA2G4A, PLAC1, PLAGL1, PLAU, PLAUR, PLCD3, PLCXD3, PLEKHA6, PLEKHA8, PLEKHB1, PLEKHG1, PLEKHH2, PLK4, PLP1, PLP2, PLXNA3, PLXNA4, PMEL, PMF1, PMP22, PNKD, POC1A, POFUT4, POGLUT2, POGLUT3, POLA2, POLD3, PON1, POTEF, POU2F3, POU6F1, PPARGC1A, PPFIA3, PPFIA4, PPL, PPM1J, PPM1L, PPM1N, PPP1R12B, PPP1R13B, PPP1R13L, PPP1R1C, PPP1R9A, PPP2R2B, PPP2R3A, PPP2R5B, PPP4R4, PRAME, PRDM10, PRDM16, PRELID3A, PRKACB, PRKAR1B, PRKAR2B, PRKCB, PRKCG, PRKCZ, PRKG1, PROK2, PRORP, PROS1, PRPH, PRRG4, PRRT2, PRRT3, PRRT4, PRUNE2, PSD3, PSMA6, PSMB10, PSMC3IP, PTGER4, PTGES, PTGS1, PTGS2, PTK2, PTK7, PTPN13, PTPN18, PTPN6, PTPRCAP, PTPRS, PTPRU, PURG, PUSL1, PWWP2B, PYM1, QSOX1, RAB17, RAB29, RAB36, RAB3A, RAB3B, RAB3IL1, RABAC1, RAD51, RAD51AP1, RAD54L, RAD9B, RAI14, RALGAPA2, RALYL, RAP1GAP, RASAL1, RASAL2, RASEF, RASGEF1A, RASGEF1B, RASGRP2, RASGRP3, RBFOX2, RBL1, RBM11, RBX1, RCN3, RDH12, RDH13, RDH8, REEP2, REEP6, RELB, RELL2, REPS2, RFC4, RFPL4A, RFTN2, RFX2, RGS12, RGS2, RGS9, RHBDF1, RHBDL1, RHBG, RHOB, RHOD, RHOQ, RHPN1, RIMBP2, RIMKLA, RND2, RND3, RNF144B, RNF148, ROBO3, ROGDI, RORB, RPS6KC1, RRAS, RRM2, RTL9, RTN2, RTN4RL2, RUFY4, RUMY2, RUMY4, RUNDC3A, S100A10, S1PR4, SAMD10, SAMD12, SAMD3, SAMD4A, SARDH, SARNP, SASH1, SAT1, SATB1, SAXO2, SBK1, SCAMP5, SCD, SCHIP1, SCIN, SCN1A, SCN4A, SCN4B, SCNN1D, SCOC, SCRN1, SDC1, SDK2, SEC14L1, SEC14L2, SEC14L5, SELENOM, SEMA3C, SEMA4D, SEMA4F, SEMA4G, SEMA6B, SEPTIN14, SEPTIN3, SEPTIN4, SERINC2, SERPINA1, SERPINA5, SERPINB9, SERPINE1, SERPINI1, SEZ6L2, SFXN3, SGCZ, SGF29, SGSM1, SH3BP5, SH3PXD2B, SHC4, SHF, SHLD3, SHROOM1, SHROOM3, SI, SIM2, SIPA1L2, SIRT4, SKA1, SLA, SLC12A3, SLC12A4, SLC12A7, SLC12A8, SLC13A4, SLC16A10, SLC16A14, SLC17A7, SLC25A30, SLC25A48, SLC26A7, SLC27A1, SLC27A3, SLC29A4, SLC2A12, SLC2A13, SLC2A4, SLC30A3, SLC38A5, SLC43A2, SLC44A2, SLC44A5, SLC4A10, SLC4A11, SLC4A4, SLC4A5, SLC4A8, SLC4A9, SLC67A1, SLC6A1, SLC6A12, SLC6A20, SLC6A8, SLC7A8, SLC8A2, SLC8A3, SLC8B1, SLC9C2, SLFN12L, SLFN13, SLFN5, SLITRK1, SLITRK3, SLITRK6, SMARCD3, SNAI1, SNAI3, SNN, SNPH, SNTA1, SNX15, SNX21, SNX22, SNX32, SOCS2, SOCS3, SORBS1, SORCS1, SOWAHD, SOX11, SPAG5, SPATA13, SPATA7, SPC24, SPC25, SPEF2, SPEG, SPIN2B, SPINDOC, SPINK2, SPINT1, SPOCD1, SPON2, SPP1, SPTB, SPTBN4, SRCIN1, SRGAP1, SRGAP3, SSH3, SSX1, ST3GAL3, ST8SIA1, STAT4, STAT5A, STC1, STK32A, STOM, STRA6, STS, STX3, STX7, STXBP1, STYK1, SULF2, SULT1C2, SUMO3, SUV39H1, SV2B, SVOP, SYBU, SYK, SYN2, SYNE3, SYNPO, SYP, SYT11, SYT13, SYT7, SYT9, SYTL2, TACC2, TASL, TBC1D16, TBC1D19, TBC1D8, TBX21, TBXA2R, TCAF2, TCEAL5, TCTN1, TEAD3, TEDC2, TENM1, TERT, TESC, TESMIN, TESPA1, TEX22, TFAP4, TFDP1, TGFB2, THBS1, THEMIS2, THSD7A, TIAM1, TIMELESS, TIMP4, TINAGL1, TJP3, TK2, TLCD1, TLDC2, TLE2, TLE4, TLL2, TM7SF2, TMCC2, TMCC3, TMCO4, TMED1, TMEM132A, TMEM132B, TMEM132C, TMEM140, TMEM145, TMEM154, TMEM158, TMEM169, TMEM184A, TMEM205, TMEM231, TMEM232, TMEM238, TMEM266, TMEM270, TMEM273, TMEM35A, TMEM45A, TMEM52, TMEM54, TMEM63C, TMEM67, TMEM71, TMEM74, TMEM86A, TMEM8B, TMEM92, TMEM97, TMLHE, TMOD2, TMPRSS5, TMT1B, TNFRSF17, TNFRSF8, TNFSF12, TNN, TNNT1, TNRC6C, TNS1, TOE1, TOR4A, TP53, TP53INP2, TRABD2A, TRAF1, TRAF5, TRAIP, TRANK1, TRIB3, TRIM36, TRIP13, TRIP6, TRNP1, TRPA1, TRPM4, TRPM6, TRPM8, TRPV3, TRPV4, TRPV6, TSC22D1, TSHZ2, TSPAN33, TSPAN9, TSPOAP1, TSSK6, TSTD3P, TTC21A, TTC28, TTC39B, TTC9, TTLL6, TTLL7, TTYH3, TUBA1A, TUBB4A, TUFT1, TUSC3, TXNRD2, TYMS, UBA7, UBL4A, UHRF1, UNC13A, UNC5C, UNG, UPK1A, USH1G, USH2A, USP51, UTS2R, VAT1, VAV3, VCAN, VEPH1, VGF, VIT, VMO1, VNN2, VSIG10L, VSIR, VSX1, VWA1, VWA5A, VWA5B2, VWF, WDR17, WDR19, WFS1, WIPF1, WWC3, XAF1, XCR1, XDH, XKR6, XKR9, XPR1, XRCC3, YPEL1, YPEL2, YPEL4, YPEL5, ZBTB2, ZBTB3, ZBTB32, ZBTB8A, ZC4H2, ZCCHC12, ZCWPW1, ZDHHC11B, ZFAND2A, ZFAND2B, ZFHX2, ZIC2, ZMIZ1, ZMYM1, ZMYND11, ZNF189, ZNF208, ZNF33B, ZNF341, ZNF367, ZNF385A, ZNF404, ZNF491, ZNF516, ZNF519, ZNF528, ZNF540, ZNF552, ZNF556, ZNF572, ZNF594, ZNF618, ZNF648, ZNF664, ZNF678, ZNF699, ZNF704, ZNF724, ZNF726, ZNF784, ZNF843, ZNF844, ZNF846, ZNF853, ZXDA, ZXDB, ZYX
Column: media-1.xlsx-PV_0_001_FDR_0_05_FC_2_-2-Unnamed_1

Genes (250): ACRV1, ACSBG1, ACSM1, ACTC1, ACTN3, ADARB1, AEN, AIFM2, ALDH8A1, ALLC, AMPD1, ANKRD31, ARHGAP30, ARHGAP40, ASB10, ATP2A1, BBOF1, BDH1, BICDL1, C14orf39, C7orf57, CAMK2A, CATSPERD, CCDC116, CCDC13, CCDC200, CD14, CD200R1, CDH10, CDHR4, CDKN2B, CETP, CFAP251, CFP, CHD5, CHI3L2, CHPF2, CITED2, CLP1, CMKLR1, COL20A1, COL8A2, COLEC11, CPNE9, CPO, CSF3, CTSZ, CWC25, CYP27A1, CYP2C9, CYP3A4, CYP4F3, DCDC2C, DDN, DHRS2, DNAI2, DNAI3, DRC1, DRD1, DRD2, DTX3L, DYSF, ECM1, EFCAB8, EHBP1L1, ELAPOR1, ELOVL3, EVPL, F13B, FADS2, FAIM2, FAM184B, FAS, FCAMR, FERMT3, FGF18, FILIP1, FOS, FRMPD2, FZD8, G6PC1, GCM1, GCNA, GFRA3, GGT1, GNLY, GNMT, GOLGA7B, GOLT1A, GRAP, GRHL3, GUCY2C, GYS2, H1-2, H1-4, H2AC11, H2AC25, H2AC4, H2AC6, H2AX, H2BC11, H2BC12, H2BC14, H2BC17, H2BC26, H2BC5, H3C1, H3C10, H3C2, H4C16, H4C5, H4C8, H4C9, HABP2, HCLS1, HEXIM1, HOXA11, HVCN1, ID2, IL17F, IL17RE, IL31, INKA2, INMT, INPP5D, INTS5, IQCN, ISG20, ITGAM, ITGB1BP2, JPH2, KCNJ14, KCP, KCTD4, KISS1, KLHL38, LAT2, LHX8, LIF, LRRC71, LRTM2, LSMEM1, LTBP2, MFSD6, MLH3, MOBP, MPP4, MSANTD1, MSH4, MUC19, MYCBPAP, MYH11, MYH15, MYO18B, MYO1G, MYRFL, N4BP2L1, NAALADL1, NFAM1, NOSTRIN, NPC1L1, NPPB, NUP210L, NUTM1, NXF1, ODAD4, OR2B6, PAGE2, PAK6, PDE6H, PEAR1, PEX6, PGC, PHLDA1, PI16, PIGR, PKD2L1, PKHD1, PLEKHA6, PNLDC1, POU2F2, PPP1R1B, PRR18, PRSS48, PTAFR, PTCHD4, PTPN6, PYGM, RAPSN, RASL12, RBL1, RDH8, RGS2, RNF144B, RNF212B, RPH3A, RPL3L, RSPH9, S100P, SAG, SAT1, SCG5, SCML4, SDCBP2, SELPLG, SERPINC1, SERPINI1, SEZ6, SGK1, SGK2, SIGLEC1, SLC17A8, SLC17A9, SLC22A1, SLC22A14, SLC2A5, SLC6A12, SLC6A20, SMIM47, SNAI1, SNX31, SPDEF, SPMAP1, SSMEM1, STAR, SV2C, TAF7L, TAL1, TEX14, TEX29, TF, TG, TMC5, TMEM40, TMPRSS9, TNFSF11, TNFSF13B, TPTE2, TRIM72, UBA7, UBOX5, VSX2, VWCE, WFIKKN2, ZC3H12D, ZNF416, ZNF583, ZNF703, ZNF750, ZNF844
Column: media-2.xlsx-PV_0_001_FDR_0_05_FC_2_-2-Unnamed_1

Genes (200): ABCD1, ABCF3, ABHD4, ADAM15, AIG1, ANK3, AP2M1, ARAP2, ARHGAP32, ATP1B1, ATP6V1B2, ATP6V1C2, ATXN7L2, BACH1, BAZ2A, BLMH, BTG3, BTK, BUD31, CA9, CALCOCO1, CAPN12, CAPN6, CCDC120, CCDC50, CLDN15, CLIC1, CLSTN3, CMAS, CNTF, COL16A1, COL7A1, COQ8B, CPA6, CPNE8, CSMD3, CTTNBP2NL, DIRAS1, DTNA, DTX2, DYRK1A, EFNA1, EML3, EMP1, EPB41L1, EPHA1, EPHA2, EPHB2, ESRRG, ETV5, EWSR1, EYA1, FAM184A, FAM81A, FBRS, FBXO2, FBXO44, FBXW11, FERMT3, FGF11, FLNC, FOSL1, FRMD5, GABARAPL1, GADD45A, GADD45G, GJA1, GSE1, HCN3, HDAC3, HEPH, HOXA11, HSPB8, IDS, IL10, IQSEC1, IRAK1, ITPKC, KDM3A, LAMC1, LAMC2, LAPTM5, LMNA, LRRFIP2, LTBP3, LYSMD2, MAMDC2, MAP1A, MAP2, MAP4, MAPRE3, MARK4, MET, MIDEAS, MLEC, MMP9, MNT, MYB, NECAB3, NFRKB, NUAK1, PACSIN3, PALS1, PCDH9, PCYT2, PDGFRB, PEA15, PHLDA2, PHLDB3, PITPNC1, PKN3, PLCD1, PLEC, PLEKHA5, PLEKHH3, POLD4, POLR3E, PPP1R15A, PPP1R9B, PPP2CA, PPP2CB, PRDM1, PRMT2IP, PROSER3, PRR7, PRX, PSMD1, PSME4, PTPRR, RAB3D, RAP1GAP2, RB1CC1, RBBP7, REEP4, RELA, REXO2, RGS2, RHBDD3, RHBDF1, RIN1, RIT1, RNF144B, RNF34, ROCK2, ROM1, RPS6KA4, RTN3, S100A5, SDCBP, SEC24D, SEMA3B, SEPTIN4, SERPINB5, SFN, SH3RF2, SKIDA1, SLC25A51, SLC35B1, SLC4A11, SLC67A1, SLCO5A1, SLITRK6, SMARCA2, SNCG, SNX10, SPRED1, SSH2, STAT5B, SV2B, SYTL1, TBC1D17, TEX19, TIAL1, TOB1, TRAPPC3, TRPV3, TSR1, TTC1, TUBA4A, TUBB4A, TYSND1, UBALD1, UBE2E3, ULK1, USP13, USP2, USP3, VAPA, VASP, VAT1, VCL, VDR, VIT, WDFY3, XPOT, YIF1A, ZFAND5, ZFYVE9, ZNF207, ZNF771
Column: media-3.xlsx-GSEQ_TF_AP1_UP_DOWN-Unnamed_1

Genes (1564): AACS, AAMP, ABCA5, ABCA7, ABCD3, ABHD17A, ABTB2, ACACA, ACADM, ACAP2, ACAP3, ACD, ACIN1, ACLY, ACOT7, ACSBG1, ACTB, ACTG1, ACTN4, ADAM15, ADAM17, ADAM22, ADAT1, ADCY7, ADK, ADPRS, ADSL, AEBP2, AFDN, AFF1, AFMID, AFTPH, AGAP3, AGFG2, AGPAT5, AHCTF1, AHCY, AHCYL2, AHDC1, AHNAK, AKAP13, AKAP8, AKAP8L, AKIRIN2, ALDH1B1, ALYREF, AMD1, AMPD2, AMZ2, ANAPC2, ANAPC7, ANGPTL4, ANKFY1, ANKLE2, ANKRD11, ANKRD17, ANKRD30BL, ANKRD46, ANKRD50, ANKS1A, ANKS3, ANTKMT, ANXA2, AP1B1, AP1M1, AP3D1, AP5Z1, APAF1, APBA3, APC2, APEH, APH1A, APOBEC3C, APRT, AQP3, AREL1, ARFGAP1, ARHGAP11B, ARHGAP21, ARHGAP26, ARHGDIA, ARHGEF11, ARHGEF12, ARHGEF26, ARIH1, ARL16, ARL4C, ARL4D, ARPC5L, ASAP1, ASB6, ASCC2, ASF1B, ASL, ASNS, ASPH, ASPM, ASXL1, ATAD2, ATAD3B, ATF3, ATF4, ATG101, ATG16L1, ATG2A, ATG4B, ATM, ATP13A3, ATP1A1, ATP1B1, ATP1B2, ATP1B3, ATP2A2, ATP5IF1, ATP6V0C, ATP6V0D1, ATP6V1E1, ATP6V1F, ATP8B2, ATRIP, ATXN1L, ATXN2, ATXN2L, AUP1, AZIN2, B4GALT3, BAD, BAG1, BAG6, BAIAP2, BAZ1B, BAZ2A, BBS9, BCL2L11, BCR, BICD1, BICD2, BIN3, BIRC5, BLTP2, BOP1, BORCS6, BPNT2, BRAT1, BRD10, BRD2, BRD4, BRD9, BRF2, BRIX1, BRPF1, BSDC1, BSG, BTAF1, BTBD19, BTBD2, BTG1, BUD31, BYSL, C11orf96, C17orf100, C19orf25, C19orf47, C1S, C1orf35, C1orf52, C21orf58, C21orf91, C2orf68, C2orf69, C2orf81, C3, CAAP1, CACTIN, CADM2, CADPS2, CALR, CAMSAP2, CAMSAP3, CAP1, CAPN15, CAPRIN1, CARM1, CBX4, CBX6, CCDC124, CCDC134, CCDC71L, CCDC85B, CCDC85C, CCDC90B, CCM2L, CCNL1, CCNL2, CCNYL1, CD2AP, CD320, CD37, CD46, CD81, CDC20, CDC25B, CDC34, CDC37, CDC37L1, CDCA4, CDIPT, CDK11B, CDK12, CDK13, CDK19, CDK2AP2, CDK6, CDKN1A, CDKN2AIP, CDKN2B, CDV3, CEBPB, CEMIP2, CENPL, CEP131, CEP250, CEP350, CEP43, CEP68, CEP95, CERS6, CGN, CHAC1, CHAF1A, CHAMP1, CHCHD7, CHD2, CHD4, CHD7, CHERP, CHID1, CHLSN, CHMP4B, CHRNA5, CHST11, CHST12, CHST2, CHTF18, CIAO1, CILP, CIRBP, CITED2, CIZ1, CLASRP, CLCN7, CLEC16A, CLK2, CLK3, CLPTM1, CLPTM1L, CLTA, CLUH, CNNM2, CNNM4, CNOT12, CNP, COASY, COLGALT1, COPA, COQ10B, COQ8A, CORO1A, COX5A, COX7A2L, CPD, CPEB4, CPSF1, CPSF4, CPSF6, CPTP, CRACD, CREB3L2, CREBZF, CREG1, CRISPLD2, CRTC2, CRY1, CRY2, CSAD, CSNK1D, CSNK1G2, CSRNP2, CSTB, CTDP1, CUL9, CXCR4, CYB5R1, CYB5R3, CYTH2, CYTH3, DAGLB, DALRD3, DAPK3, DAZAP1, DBNL, DCAF4, DCXR, DDB1, DDHD1, DDIT4, DDN, DDTL, DDX21, DDX23, DDX27, DDX39A, DDX41, DDX42, DDX49, DDX5, DDX55, DEDD2, DENND1B, DENND1C, DEPP1, DEPTOR, DERA, DESI1, DGAT1, DGCR6L, DGCR8, DHPS, DHX34, DHX9, DIABLO, DIAPH1, DIDO1, DIMT1, DIO2, DIPK2A, DIS3L2, DLG2, DLGAP1, DLL4, DLX2, DMPK, DMTF1, DMWD, DNAJB1, DNAJC1, DNAJC14, DNAJC30, DNLZ, DNM2, DNMT1, DOCK4, DPM1, DPP9, DPYSL2, DR1, DUS1L, DUS3L, DUSP1, DUSP5, DYNC1H1, E2F4, ECD, ECI1, EDC4, EDF1, EEF1A1, EEF1D, EEF2, EEIG1, EEPD1, EFCAB14, EFHD2, EFR3A, EGR1, EHD1, EIF2B2, EIF2B4, EIF3B, EIF3G, EIF3J, EIF4A3, EIF4G1, EIF4G2, EIF5, ELOA, ELOF1, ELOVL5, ELP1, EMC6, EML4, EMP3, ENO1, EPB41L4A, EPM2AIP1, EPOR, EPPK1, EPS15L1, ERBB3, ERCC1, ERCC3, ESYT1, ETNK1, EXOC3, EXOC7, EXOC8, EXT1, EXTL3, EYA4, FAAP100, FABP12, FABP5, FAF1, FAM110A, FAM120A, FAM168A, FAM174C, FAM186B, FAM219A, FAM222A, FAM222B, FAM32A, FAM53B, FAM53C, FAM91A1, FANCA, FAR1, FASN, FAU, FBN1, FBRSL1, FBXL12, FBXL14, FBXL18, FBXL6, FBXO28, FBXO32, FBXO46, FBXW5, FBXW7, FBXW9, FCHO1, FDXR, FEM1A, FGF18, FGFR1OP2, FHIP1A, FIBP, FKBP8, FLII, FLNA, FLNB, FLVCR1, FN3KRP, FNBP1, FOS, FOSB, FOXK2, FOXP1, FRAT2, FSCN1, FTSJ3, FUBP3, FUS, FZD5, G6PD, GADD45A, GADD45B, GADD45GIP1, GAK, GALK1, GALM, GALNS, GALNT10, GATAD2B, GATD3, GBA2, GBF1, GCAT, GCC1, GCDH, GCH1, GCN1, GDF11, GEMIN4, GEMIN7, GET4, GFUS, GGA1, GGA3, GGCT, GID8, GINS2, GIPC1, GLG1, GLS, GLUD1, GLUL, GMCL1, GNAI2, GNAS, GNB2, GNL2, GNL3, GNPTG, GOLGA2, GOLGA3, GOLGA4, GOLGB1, GOLM2, GPAA1, GPAT4, GPATCH2, GPATCH4, GPATCH8, GPC5, GPHRA, GPHRB, GPI, GPR107, GPS1, GPX4, GRIN2D, GRINA, GRN, GRWD1, GSTM3, GSTM4, GTF2F1, GTF3A, GTF3C1, GUK1, GYS1, H1-10, H2AC20, H2AX, H3-3B, HAPSTR1, HARS2, HAUS3, HAUS8, HDAC1, HDGFL2, HDLBP, HEATR5B, HECA, HECTD4, HELB, HELLS, HERPUD1, HERPUD2, HES1, HES6, HEXIM1, HEY1, HGH1, HGS, HIP1, HIP1R, HIRA, HK2, HLA-A, HLA-C, HLA-DPB1, HLA-E, HLTF, HMGB2, HNRNPA0, HNRNPA2B1, HNRNPAB, HNRNPD, HNRNPDL, HNRNPH1, HNRNPL, HNRNPM, HNRNPUL1, HOMER1, HPDL, HSF1, HSP90AA1, HSP90AB1, HSPA1A, HSPA1B, HSPA2, HSPA4L, HSPA5, HSPA8, HSPB1, HSPB8, HSPD1, HSPH1, HYCC1, HYOU1, IARS1, IBA57, ICAM3, ICAM5, ID2, ID3, IER2, IER5, IER5L, IFFO1, IFI30, IFRD1, IGF2BP3, IKBKB, IKZF4, IL21R, IL6R, ILF2, ILF3, ILK, ILRUN, IMPA1, IMPDH2, INAFM1, INCENP, ING1, ING5, INSIG1, INTS1, INTS11, INTS2, INTS6, INTS8, IQCN, IQGAP3, IRF1, IRF3, IRF4, ISG20L2, ITGA6, ITPKB, ITPR1, ITPR2, ITPRID2, IVNS1ABP, JAG1, JARID2, JMJD6, JPT1, JTB, JUN, JUNB, JUND, KANK2, KCNAB2, KCNMB3, KCNQ5, KCNV1, KCTD5, KDM2A, KDM4B, KDM5C, KHDC4, KHDRBS1, KHSRP, KIAA0930, KIAA1191, KIAA1614, KIF18B, KIF1B, KIF1C, KIF20A, KIF22, KIF3B, KIF3C, KIFC2, KLF13, KLF16, KLHDC4, KLHL15, KLHL21, KLLN, KMT2C, KMT2D, KRABD2, KRI1, L3HYPDH, LAMC1, LARGE1, LASP1, LDB1, LDLR, LENG8, LETM2, LGALS1, LGR4, LIMD1, LMAN2, LMF2, LMNA, LMNB2, LMTK2, LONP1, LPCAT3, LPIN1, LRPAP1, LRPPRC, LRRC14, LSM14A, LSS, LTA4H, LUC7L3, LUZP1, MACF1, MAD1L1, MAF1, MAFA, MAFK, MAN1A1, MAN1B1, MAN2A1, MAN2B1, MAN2C1, MAP1S, MAP2K2, MAP2K3, MAP3K7, MAPK8IP3, MAPKAPK2, MAPKAPK5, MAPKBP1, MARCHF2, MARCHF6, MARCKSL1, MARK3, MARS2, MAST2, MAT2A, MATN1, MAZ, MCL1, MCM4, MCM7, MCRIP1, MCUB, MDM2, MDN1, MED13, MED26, MED29, MEPCE, METTL13, MEX3C, MEX3D, MFGE8, MIA3, MICA, MICALL2, MIDN, MIF4GD, MINDY2, MKI67, MKNK2, MKRN3, MLEC, MLF2, MLXIP, MOB2, MOCS3, MOGS, MON2, MORC2, MPRIP, MPV17, MRFAP1L1, MRPL12, MRPL28, MRPL34, MRPL4, MRPL41, MRPL55, MRPL58, MRPS30, MRTFA, MRTO4, MSL2, MSRB1, MSX1, MTDH, MTHFR, MTIF2, MTMR14, MTRFR, MUS81, MXD3, MYBBP1A, MYBL1, MYBL2, MYC, MYCL, MYH9, MYLIP, MYO18A, MYO1D, MYO9B, NAA10, NAA50, NACA, NACC1, NADK, NAGA, NAMPT, NAP1L1, NAPRT, NARF, NASP, NAT9, NAV2, NBPF1, NBPF15, NBPF20, NCAPD2, NCAPH2, NCBP1, NCBP2, NCKAP5L, NCLN, NCOR2, NDOR1, NDRG1, NDUFA2, NDUFA6, NDUFAF3, NDUFAF7, NDUFAF8, NDUFB10, NDUFB7, NDUFC1, NDUFS1, NDUFV1, NECAP2, NECTIN3, NEK1, NELFA, NELFB, NF2, NFKBIB, NIPA2, NKTR, NLK, NLRC5, NMB, NOC2L, NOL6, NOM1, NOP14, NOP2, NPEPPS, NPR3, NRBP2, NRDC, NRGN, NSD3, NT5C, NTRK2, NUAK2, NUBP2, NUCB1, NUCLEOLIN, NUDC, NUDT16L1, NUMA1, NUP160, NUP188, NUP210, NUP214, NUSAP1, NXF1, NXN, OAZ1, OAZ2, ODR4, OGA, OGG1, ORAI2, OSBPL3, OSBPL8, OSR2, OTUD7B, OXCT1, OXLD1, OXR1, P4HA1, P4HB, PABPC1, PABPC4, PACSIN3, PANK4, PARN, PCBP1, PCBP2, PCDH10, PCDH17, PCF11, PCID2, PCMTD2, PCNA, PCNT, PCNX3, PCOLCE2, PCP4L1, PCYT1A, PCYT2, PDAP1, PDCD11, PDCD6, PDE12, PDE3A, PDE4C, PDIA4, PDPK1, PDPR, PDZD8, PEG10, PELP1, PER1, PEX6, PFKFB3, PFKL, PGAP6, PGPEP1L, PGS1, PHB2, PHF8, PHLDB3, PHPT1, PHRF1, PI4KA, PIEZO1, PIGM, PIK3R2, PILRB, PIM3, PIP5K1C, PISD, PITHD1, PITRM1, PKD1, PKM, PKN1, PLAGL2, PLCG2, PLEC, PLEKHO2, PLIN4, PLIN5, PLK1, PLK3, PLOD1, PLPBP, PLPPR2, PLSCR5, PLXNA3, PLXNB2, PMAIP1, PMEL, PML, PMM1, PMM2, PMPCA, PMPCB, PMVK, PNP, PNPLA2, PNPLA7, PNRC1, POLA1, POLD1, POLD2, POLE, POLG, POLR1A, POLR1C, POLR1D, POLR1E, POLR2A, POLR2B, POLR2C, POLR2E, POLR2J, POLR3E, POLR3H, POR, POTEE, POU2F2, PPFIA1, PPFIBP1, PPIA, PPIL2, PPM1B, PPM1D, PPM1L, PPP1R10, PPP1R12B, PPP1R12C, PPP1R15A, PPP1R15B, PPP1R16A, PPP2R5A, PPP3CA, PPP4C, PPP4R3B, PPP6R1, PPRC1, PPTC7, PRCC, PRKACA, PRKAR2A, PRKCA, PRKCI, PRKCSH, PRKDC, PRKG1, PRMT2IP, PRPF38A, PRPF40A, PRPF6, PRPF8, PRRC2A, PRRC2B, PRUNE1, PSMA7, PSMB4, PSMC5, PSMD2, PSME4, PSTPIP1, PTBP1, PTCD3, PTDSS2, PTEN, PTGES3, PTK2B, PTMA, PTP4A2, PTP4A3, PTPN6, PUF60, PURB, PXN, PYCR3, QPRT, QSOX2, RAB11B, RAB11FIP1, RAB11FIP3, RAB18, RAB2A, RAB35, RAB3GAP1, RAB7A, RABGEF1, RABL6, RAD23A, RAD50, RAD9A, RAF1, RALY, RANBP2, RANBP3, RANGRF, RAP2B, RASD1, RASSF5, RAVER1, RB1CC1, RBBP6, RBM10, RBM12B, RBM15B, RBM17, RBM22, RBM28, RBM42, RBM45, RBM6, RECQL, RECQL4, RECQL5, RELCH, RELT, RER1, RERE, REXO1, RFC5, RFNG, RFX7, RGS22, RHOB, RHOT2, RHOV, RIC8A, RIF1, RITA1, RMDN3, RNASEH1, RND1, RNF10, RNF121, RNF123, RNF125, RNF126, RNF149, RNF168, RNF181, RNF19A, RNF213, RNF223, RNF40, RNPC3, RNPS1, RO60, ROBO1, ROCK1, RPA1, RPAIN, RPAP2, RPL12, RPL13, RPL18, RPL18A, RPL27, RPL32, RPL36, RPL8, RPLP1, RPS15, RPS16, RPS19, RPS2, RPS25, RPS28, RPS6, RPS6KA1, RPS6KB1, RPS9, RPTOR, RPUSD1, RPUSD3, RRBP1, RRP1, RRP12, RRP1B, RRP7A, RRP9, RRS1, RSBN1L, RSRP1, RTBDN, RTF1, RTN4, RUNDC1, RUNX1, RUVBL2, SAC3D1, SACK1D, SAFB2, SAP30, SASH1, SBF1, SCAF1, SCAF4, SCAMP4, SCAND3, SCAP, SCRIB, SCRN1, SDC1, SDF4, SEC11C, SEC13, SEC16A, SECISBP2, SENP5, SEPHS2, SERBP1, SERPINB9, SERTAD2, SETD5, SETD6, SETX, SF1, SF3A2, SF3B2, SF3B4, SFPQ, SFSWAP, SGPP1, SGSH, SGTA, SH2D3A, SHARPIN, SHC4, SHMT2, SIN3B, SIPA1L3, SKI, SLAIN2, SLC12A2, SLC12A6, SLC16A1, SLC16A10, SLC1A5, SLC20A1, SLC25A10, SLC25A19, SLC25A25, SLC25A28, SLC25A3, SLC25A39, SLC25A4, SLC25A44, SLC25A46, SLC30A1, SLC30A9, SLC33A2, SLC35A2, SLC35D1, SLC35E1, SLC35E4, SLC35F5, SLC37A4, SLC38A10, SLC38A12, SLC39A14, SLC39A3, SLC39A4, SLC39A7, SLC41A1, SLC45A4, SLC4A1AP, SLC4A2, SLC5A6, SLC60A2, SLC66A2, SLC7A5, SLC7A6OS, SLC9A1, SLMAP, SMAP2, SMARCA4, SMARCA5, SMARCC1, SMARCC2, SMARCD2, SMC4, SMCR8, SMG1, SMG5, SMG6, SMPD4, SMURF2, SMYD5, SNAI1, SNAPC2, SNAPC4, SND1, SNRNP200, SNRNP70, SNRPD3, SNX14, SNX18, SNX19, SNX2, SNX31, SOCS1, SOCS3, SOD2, SOWAHC, SPAG5, SPAG9, SPCS1, SPCS3, SPEN, SPG7, SPOUT1, SPPL2B, SPRED2, SPRING1, SPSB1, SPSB3, SPTAN1, SQLE, SQSTM1, SRF, SRGAP1, SRM, SRRM1, SRRM2, SRRT, SRSF11, SRSF5, SRSF9, SSRP1, SSU72, ST3GAL1, STARD3, STAT2, STAT3, STK10, STK11, STK17A, STK35, STT3B, STUB1, STX1A, STX5, SUCO, SUDS3, SUN1, SUOX, SUPT5H, SUPT6H, SURF2, SURF6, SYNGR1, SYNM, SYVN1, TACC1, TACC3, TADA3, TAF3, TAF4B, TAF6, TAOK3, TARDBP, TASOR2, TATDN2, TBC1D10B, TBC1D14, TBC1D24, TBCC, TBCD, TBL2, TCOF1, TCP1, TCTA, TDP2, TEDC2, TENM1, TENT4B, TENT5C, TET3, TEX261, TFIP11, TFRC, THADA, THAP2, THAP3, THBS1, THOC2, THOP1, THRAP3, THSD1, TICRR, TIMM10B, TIMM29, TIMM44, TK1, TLE3, TLN1, TLNRD1, TM9SF3, TM9SF4, TMC6, TMED2, TMED4, TMEM120B, TMEM131, TMEM131L, TMEM208, TMEM259, TMEM43, TMEM64, TMEM69, TMF1, TMPRSS9, TMSB10, TNFRSF10A, TNFRSF10B, TNFRSF10D, TNFSF9, TNPO2, TOGARAM1, TOLLIP, TOMM40, TONSL, TOP1, TOP1MT, TOR1B, TOR4A, TPI1, TPP2, TPRN, TPT1, TRAF4, TRAF7, TRAP1, TRAPPC2L, TRIAP1, TRIM2, TRIM25, TRIM28, TRIM37, TRIM4, TRIM41, TRIM52, TRIM72, TRIO, TRIP10, TRIR, TRMT44, TRMU, TRNP1, TSC1, TSC2, TSC22D2, TSC22D3, TSC22D4, TSEN34, TSEN54, TSR1, TSSC4, TTC32, TTLL4, TUBA1C, TUBA4A, TUBB, TUBB3, TUBB4A, TUBB4B, TUBGCP2, TUBGCP6, TUFT1, TXNL4B, TYK2, TYW1, U2AF1, UBA5, UBALD2, UBAP2, UBC, UBE2H, UBE2I, UBE2J2, UBE2M, UBE2O, UBE2S, UBIAD1, UBN1, UBP1, UBR2, UBR3, UBR4, UBR5, UBXN4, UBXN6, UGGT2, UGT8, UHRF1, ULK1, UNC119B, UPF1, UQCC3, UQCRC2, URB1, USP15, USP18, USP36, USP48, USP49, USP53, USP9X, UVSSA, VAMP1, VAMP5, VARS1, VASP, VCL, VCPIP1, VDAC2, VGF, VHL, VIM, VPS13B, VPS28, VPS37A, VPS39, VPS53, VWDE, WASHC4, WDR26, WDR3, WDR4, WDR45B, WDR55, WDR59, WDR6, WDR74, WDR83, WDR97, WNK1, WWP2, XAB2, XPO6, YBX1, YBX3, YEATS2, YJU2B, YTHDF1, YWHAQ, ZBTB11, ZBTB20, ZBTB3, ZBTB39, ZBTB5, ZBTB7B, ZC3H10, ZC3H12A, ZC3H18, ZC3H3, ZCCHC8, ZDHHC5, ZER1, ZFC3H1, ZFP36, ZFP36L1, ZFP36L2, ZFTRAF1, ZGPAT, ZGRF1, ZKSCAN2, ZKSCAN5, ZMAT3, ZMIZ2, ZNF142, ZNF212, ZNF251, ZNF263, ZNF276, ZNF281, ZNF292, ZNF324, ZNF324B, ZNF331, ZNF34, ZNF385A, ZNF394, ZNF398, ZNF490, ZNF526, ZNF574, ZNF598, ZNF646, ZNF687, ZNF707, ZNF778, ZNF791, ZNHIT2, ZSWIM8, ZZEF1
Column: media-4.xlsx-Sheet1-Unnamed_1

Paper: PMC10896338 (part 1 of 2)
